Gene lists read by software from the paper's tables and supplementary files (Rummagene). Names were converted to human gene symbols, whatever the organism studied; row order is not kept.

Genes (9): FOXP3, HAVCR2, TIGIT, CD4, CD28, CD274, CD68, CTLA4, CD8A
Column: cimb-45-00285.nxml--Lymphocyte_Monocyte_Markers
Caption: CD3CD45ROCD4CD8FOXP3Granzyme BPD-L1PD-1CTLA-4CD28SIRPαCD68LAG3/CD223TIM3TIGITOX40/CD134

Paper: PMC10216994
